Paper: PMC9005189
Source: Rummagene, which extracts columns of genes from supplementary tables. Genes are given as human symbols even where the study used another organism, and not in the table's order.

Column: elife-74107-data2.xlsx-RecNamesAll-UniProt; elife-74107-data3.xlsx-RecNamesAll-UniProt; elife-74107-data3.xlsx-RecNamesAll-UniProt_1; elife-74107-data3.xlsx-GtP-UniProt; elife-74107-data1.xlsx-RecNamesAll-UniProt; and 4 more
Caption: to ligand-dependent signaling bias. Analysis of GPCR-G protein couplers and noncouplers (tab ‘BI’ in **Source data 2**)  Assessment of effect of different ligands.This spreadsheet contains a comparison of the relative average difference obtained for G protein couplings when determined with and without using the same ligand in the Bouvier and Inoue groups
Genes (236): GPR35, C5AR2, OPN4, GRM8, ACKR4, CCR7, LPAR5, GPR19, GPR63, CASR, CXCR1, AVPR2, HRH3, NPFFR1, MRGPRX2, GPR17, NPSR1, GHSR, P2RY2, FZD10, CXCR2, GPR37, MC2R, PTH1R, NAT8, TACR3, GRPR, GPR31, PTAFR, GALR2, GPR26, CNR1, GPR3, CXCR5, CCR10, LPAR6, GPR15, GPR4, FZD7, HRH1, RXFP2, SSR2, P2RY6, CCKBR, OPRD1, TAS2R10, GLP2R, TAAR9, FZD1, GPR45, NMUR2, S1PR2, OXGR1, PTH2R, GPR87, EDNRB, CCR8, FPR1, ADRB3, TSHR, GPR18, DRD4, MAS1, TAS2R50, EDNRA, TAS2R30, P2RY13, TPRA1, S1PR3, S1PR5, LPAR1, CXCR6, SMO, MC5R, CRHR2, FFAR2, GPR27, GRM3, CNTN1, TAS2R42, CNR2, GPR32, GPER1, XCR1, CCR9, MRGPRX4, PRLHR, SCTR, OPRK1, GRM2, CCRL2, HCAR2, LGR5, GPR62, BRS3, GRM1, GPR52, GPR42, TADA2A, TAAR2, NPY5R, CALCR, GPR20, FFAR3, CCR2, TAS2R38, NPY2R, GLP1R, CCR6, CMKLR2, ACKR3, OPN3, GPR25, HCAR3, GPR83, TAAR5, TADA2B, OPRM1, P2RY1, P2RY14, OPN5, LPAR2, P2RY4, FFAR4, GPR12, HCAR1, CCR5, TAS2R43, S1PR1, GRM4, QRFPR, MAS1L, TACR2, CXCR4, S1PR4, APLNR, GPR88, FPR2, AGTR1, GALR3, ADRB2, TAS2R41, RXFP1, TAS2R45, MC3R, GPR84, DRD1, FSHR, TAS2R13, FZD8, TAS2R16, GPR82, FZD2, NMBR, MC4R, LGR6, SSR4, NTSR2, GALR1, CCR1, NPFFR2, TAS2R20, OXER1, VIPR2, TAS2R39, GPR33, GPR85, MRGPRX1, TAAR6, FZD5, HRH4, TAS2R14, LPAR3, C3AR1, MCHR2, NPY4R, ADRB1, HRH2, TAS2R40, CRHR1, FPR3, GHRHR, LPAR4, FZD6, GRM7, P2RY10, MCHR1, GPR34, NPY1R, CCKAR, ACKR2, TAAR8, CXCR3, AGTR2, GRM6, DRD2, GNRHR, CCR3, GRM5, GLRA2, GPR75, P2RY12, C5AR1, MRGPRX3, TAAR1, NMUR1, GPR21, GPR61, CCR4, FZD4, SSR3, LGR4, TACR1, ACKR1, SSR1, TAS2R31, DRD5, FZD3, GPR22, TAS2R46, GPR39, TFRC, GPR68, FFAR1, TAS2R19, VIPR1, GIPR, HCRTR1, GPR78, TAS2R60, GPR55, DRD3, GPR6, P2RY8, GPRC5A, FZD9

Column: elife-74107-data2.xlsx-RecNamesAll-IUPHAR; elife-74107-data3.xlsx-RecNamesAll-IUPHAR; elife-74107-data3.xlsx-GtP-IUPHAR_Name; elife-74107-data1.xlsx-RecNamesAll-IUPHAR; elife-74107-data5.xlsx-RecNamesAll-IUPHAR; and 4 more
Genes (270): TAS2R40, MRGPRG, TAAR8, TAS1R1, GPR33, TAS2R13, TAS2R42, GPR19, MRGPRX3, GPR55, MRGPRX2, ADGRL3, ADGRG1, CRHR1, GPER1, MAS1L, ADGRG2, TAS2R46, GPR83, TAC1, LGR5, GPR151, MRGPRD, GPRC5B, FZD9, OPN1MW, NPY4R, GHRH, GPR141, CRHR2, GPR146, NTS, ADGRB1, CELSR3, ADGRE2, TAS2R60, TAS1R3, CCR4, TAAR9, LGALS3, ADGRA1, PTGER3, CXCR4, BRD2, ADGRG3, RXFP2, PTH2, P2RY10, GPR157, CXCR3, CMKLR2, CXCR2, TAS2R14, MRGPRE, PLOD1, SSTR4, P2RY6, GPR18, GPR174, CCR5, ADGRF5, CCRL2, CCR1, FZD5, GPR42, S1PR5, TAAR2, GPR171, GPR62, ADGRG7, LTB4R, TAS2R4, MC5R, GPR50, CCR2, GPR153, PTGER1, TAAR5, GPR183, NPFFR2, AMY2B, ADGRV1, GPR37, LPAR1, DIO3, NPS, ADGRF4, GPR107, CCR3, TAS2R30, TAS2R39, TAS2R19, RXFP4, TPRA1, DIO2, SSTR5, FZD3, RLN2, TAS2R10, GPR150, OPN1LW, FZD4, GPR34, P2RY12, GPR149, EDNRA, VIPR2, CCL28, PTGER4, CCR6, GPR176, ADGRL4, TAS2R1, FPR1, OPN3, TAS2R16, GRM8, GPR119, GPR39, GRM5, GPR139, GPR32, GPR6, CELSR1, TAAR6, FZD8, CXCR6, GPR68, ACKR1, P2RY4, GPR85, LPAR3, MRGPRF, GPR17, XCR1, TAS2R9, ADGRG4, ADGRE3, GRM6, OPN1SW, FZD10, TAS1R2, ADGRD1, FZD1, ADGRL1, TAS2R3, S1PR3, FZD6, GPR3, NPFFR1, CCR7, GPR84, ADGRE5, ADGRE1, TAS2R20, BRS3, GPR87, ADGRL2, GPR61, GPR173, GPR75, ADGRA3, CNR2, P2RY8, TAS2R41, C3, GPR179, GPR35, GPR21, CNR1, ACKR2, GPR25, GPR137, GPR63, P2RY1, GPRC5C, LPAR4, TAS2R38, GPR101, QRFP, GPRC5D, ACKR5, MC3R, TAS2R5, ADGRA2, LPAR2, GPRC5A, GPR88, ACKR4, GPR52, GPR82, GPR26, P2RY14, OPN5, GPR15, ADGRB3, ADGRB2, OPN4, TAS2R7, MRGPRX1, FPR3, FZD7, FZD2, TAS2R45, CX3CR1, LGALS1, EDNRB, GRM2, GPR143, ACKR3, GRM4, CCR10, GIP, MRGPRX4, GPR78, LTB4R2, AGTR2, GPR158, GPR160, CXCR5, TAAR1, GPR156, TAS2R43, S1PR2, MAB21L3, GPR45, GPR4, GPR31, TAS2R31, ADGRG5, ADGRF1, RXFP1, PCLAF, GPR148, GPR135, VIPR1, TAS2R8, GPR161, LGR6, GPR37L1, PLEKHM1, GPR132, CCR8, GPR12, S1PR1, GPR27, SMO, TAS2R50, OXT, GPR22, GPR20, CELSR2, ADGRG6, GPR162, P2RY13, GPR152, P2RY2, ADGRD2, APLNR, LGR4, MAS1, CXCR1, GRM3, GPR65, S1PR4, GPR142, RXFP3, ADGRF3, LPAR5, CCR9

Column: elife-74107-data2.xlsx-RecNamesAll-Inoue; elife-74107-data2.xlsx-I-pEC50-Receptor; elife-74107-data2.xlsx-I-Emax-Receptor; elife-74107-data3.xlsx-RecNamesAll-Inoue; elife-74107-data1.xlsx-RecNamesAll-Inoue; and 1 more
Genes (148): PTGIR, TACR3, EDNRB, BDKRB2, CNR2, CHRM2, FFAR1, GALR1, S1PR3, GPR17, P2RY13, GPR119, OXTR, PTH1R, PTGER1, NMUR1, GHSR, AVPR2, BDKRB1, TACR2, PTH2R, SSTR2, EDNRA, GRPR, P2RY14, DRD3, ADRA1D, P2RY4, ADRA2A, P2RY10, GNRHR, FFAR3, ADRB3, LPAR2, HRH3, HTR1E, HCRTR2, APLNR, ADRA1A, ADRA1B, PRLHR, ADORA1, HRH1, CYSLTR1, NPFFR2, NMUR2, AVPR1A, P2RY2, HTR2C, MTNR1A, NMBR, P2RY11, GPR55, SSTR3, ADORA3, DRD4, FPR2, CYSLTR2, SSTR5, OPRM1, F2RL3, GIPR, MRGPRX1, CNR1, MRGPRX2, GALR2, GPR34, PTGER2, DRD1, LTB4R, SSTR4, LTB4R2, ADRA2B, AGTR1, F2RL1, PTGER3, HTR1D, HCRTR1, SSTR1, S1PR1, ADRA2C, ADRB1, HRH2, HTR6, OPRL1, PTAFR, GPR84, P2RY6, HTR1F, FFAR2, TACR1, DRD2, DRD5, NPBWR1, LPAR1, LPAR6, PTGER4, HTR2B, MC1R, ADRB2, HTR1B, HTR2A, UTS2R, MC5R, ADORA2B, CCKAR, CHRM5, LPAR5, FFAR4, GPR183, CCKBR, CHRM3, PTGFR, GPR35, KISS1R, OXGR1, OPRD1, S1PR2, MC4R, LPAR4, F2RL2, MCHR2, LPAR3, MC3R, OPRK1, HRH4, F2R, HTR7, CHRM1, CHRM4, HTR4, MTNR1B, HTR1A, PTGDR, TBXA2R, NPFFR1, ADCYAP1R1, FPR1, AVPR1B, GPR174, MLNR, P2RY12, ADORA2A, P2RY1, MCHR1, S1PR5, GALR3, GPR132

Column: elife-74107-data2.xlsx-Ligands-UniProt; elife-74107-data3.xlsx-Ligands-UniProt; elife-74107-data1.xlsx-DataStats-UniProt
Genes (112): SSR2, P2RY10, NMBR, LPAR6, GPR55, OPRD1, C5AR1, TACR2, TADA2B, CXCR5, S1PR5, NMUR1, SSR4, EDNRB, NPY5R, GHSR, HCAR2, ADRB3, GALR1, GPR84, PRLHR, GPR39, NPY1R, MC3R, MCHR2, PTH1R, AGTR1, TACR3, CCKAR, FFAR3, HCAR3, MC4R, MC5R, GPR34, P2RY1, P2RY13, FFAR1, HRH4, P2RY4, AVPR2, HRH1, HRH2, OPRM1, CCR6, MRGPRX2, GPR35, SSR1, VIPR1, S1PR2, S1PR1, GRM5, APLNR, NPFFR1, CALCR, SSR3, GLP2R, GRM6, FFAR2, GRM8, GALR2, GRPR, CCR5, TADA2A, EDNRA, PTH2R, GLP1R, HRH3, LPAR5, MRGPRX1, P2RY14, DRD4, LPAR1, P2RY12, P2RY2, LPAR4, DRD3, ADRB1, DRD1, CXCR2, NMUR2, HCRTR1, MCHR1, DRD5, LPAR2, CRHR1, GNRHR, S1PR3, FPR2, GLRA2, GPR4, ADRB2, CNR1, TACR1, CCKBR, FPR1, GRM2, DRD2, GALR3, FFAR4, OXGR1, GPR17, P2RY6, CNR2, CXCR4, PTAFR, CRHR2, OPRK1, GRM4, LPAR3, GIPR, GPR68, NPFFR2

Column: elife-74107-data2.xlsx-B-EmEC-UniProt; elife-74107-data3.xlsx-B-EmEC-UniProt; elife-74107-data3.xlsx-Fig_1a-Bouvier; elife-74107-data4.xlsx-B-EmEC-UniProt; elife-74107-data1.xlsx-B-EmEC-UniProt; and 4 more
Genes (61): DRD5, HCAR3, GRM8, CXCR2, GRM4, SSR2, GRM2, C5AR1, APLNR, ADRB2, EDNRA, CXCR4, CALCR, AGTR1, CRHR2, GLP2R, CCKAR, HRH1, S1PR1, OPRD1, HCAR2, PTH1R, CCR5, GLRA2, DRD2, CNR2, GRM5, DRD1, GIPR, HRH2, GRM6, GPR68, CCR6, MC4R, NPY1R, GPR39, GHSR, TADA2B, GPR4, P2RY2, OPRK1, TADA2A, FFAR4, NPY5R, LPAR2, ADRB1, OPRM1, GLP1R, NPFFR1, MC3R, CXCR5, GPR84, AVPR2, FFAR3, LPAR1, VIPR1, CNR1, NPFFR2, CRHR1, GNRHR, FFAR2

Column: elife-74107-data2.xlsx-I-EmEC-UniProt; elife-74107-data3.xlsx-I-EmEC-UniProt; elife-74107-data3.xlsx-Fig_1a-Inoue; elife-74107-data4.xlsx-I-EmEC-UniProt; elife-74107-data1.xlsx-I-EmEC-UniProt; and 2 more
Genes (88): P2RY10, APLNR, MRGPRX2, LPAR4, LPAR6, DRD2, PTH2R, MCHR1, ADRB3, NPFFR1, GALR1, GALR3, FFAR2, FFAR1, FPR2, OPRK1, P2RY13, MCHR2, S1PR3, CCKBR, GPR17, DRD3, PRLHR, NPFFR2, GHSR, S1PR5, S1PR1, OXGR1, TACR3, MRGPRX1, OPRD1, GALR2, HRH3, PTH1R, MC5R, CNR2, S1PR2, LPAR2, NMUR1, GPR35, PTAFR, MC4R, GRPR, P2RY14, HCRTR1, P2RY6, SSR1, P2RY4, GPR34, FFAR3, P2RY12, P2RY1, LPAR5, AVPR2, ADRB1, CCKAR, OPRM1, NMUR2, TADA2A, AGTR1, GPR84, SSR3, SSR2, HRH4, EDNRA, DRD4, HRH2, EDNRB, LPAR1, ADRB2, TFRC, GNRHR, TADA2B, LPAR3, DRD5, HRH1, DRD1, CNR1, TACR1, SSR4, FFAR4, MC3R, TACR2, P2RY2, GIPR, FPR1, GPR55, NMBR

Column: elife-74107-data3.xlsx-GtP-Gene; elife-74107-data5.xlsx-GtP-Gene
Caption: the same GPCRs, that is, their 70 common receptors (data in tab ‘BIG-QualComp’ in **Source data 3**)  Qualitative coupling comparisons.This spreadsheet contains a qualitative comparison (coupling and non-coupling) of GPCR-G protein pairs from the Bouvier and Inoue groups, and from the Guide to Pharmacology database
Genes (393): GPR25, OPRL1, GLP2R, MC4R, ADGRB3, MRGPRD, ADRA2C, P2RY10, CALCRL, ADORA3, LGR5, ADGRG1, ADGRL2, FSHR, CCR4, EDNRB, GABBR2, ACKR5, HTR5A, SSTR4, P2RY13, LTB4R2, RXFP3, GPR137, MAS1L, OPN1MW, RXFP1, ADGRG5, P2RY12, FZD9, GPR152, GPR174, PTGDR2, KISS1R, PTGIR, GPR37L1, PROKR1, NPBWR1, AGTR2, XCR1, HTR1D, CCR2, GRM8, LGR6, TAS2R3, ADGRD2, GPR148, MAS1, GPRC5D, PTAFR, ADGRL3, MRGPRG, CXCR5, TAS1R3, CELSR2, TAS1R2, NMUR2, LHCGR, TAS2R46, MC5R, MRGPRX3, FFAR4, ACKR4, FPR2, AGTR1, ADGRG6, GPR107, ADGRE3, CMKLR2, GPR142, DRD2, CXCR6, CALCR, FFAR2, NPY1R, ADGRF1, ADGRB2, GPR31, GPR26, FZD3, GPR173, CCR6, SUCNR1, HCRTR2, CHRM4, TAS1R1, GPR176, MRGPRE, BDKRB1, FZD5, TAS2R50, GPR75, BDKRB2, GRM5, GPER1, CYSLTR1, ADGRG4, GPR32, EDNRA, ADGRL4, CCR8, ADGRG7, ADRA1D, TACR3, ADGRV1, GPRC5A, HTR6, ADGRA1, GPR68, HTR7, CHRM5, HRH2, TAS2R38, PRLHR, GPR153, GPR15, CELSR3, GABBR1, CELSR1, NPFFR2, FPR3, GPR88, SSTR2, GPR42, PTGFR, OXTR, RXFP4, FZD10, ADGRE1, TAS2R31, CCR9, CCKBR, HTR4, GPR171, HTR1F, CXCR3, SCTR, SSTR5, RXFP2, CRHR2, HRH1, TAS2R43, HRH4, GRM6, UTS2R, ADRB1, NPSR1, P2RY8, C5AR2, P2RY4, HTR1E, MRGPRX1, GPR50, LPAR1, CXCR4, NMBR, GPR158, ADORA2B, ADGRB1, HRH3, GCGR, GALR3, LPAR5, MRGPRX4, MC2R, GPR162, ADGRG2, CMKLR1, S1PR2, PROKR2, NPBWR2, HCAR2, S1PR4, BRS3, FZD1, GRM1, C3AR1, APLNR, TAS2R41, OR51E1, GRM2, CNR1, TAS2R5, NMUR1, TAS2R1, ADGRE2, S1PR1, LTB4R, TACR2, ADGRL1, MCHR2, GPR156, CCR7, OPN5, ADRB2, QRFPR, PTH2R, GPR183, GPR85, TAS2R40, GPRC5C, TSHR, CCR3, P2RY6, F2RL1, CX3CR1, OPN1SW, F2R, HCRTR1, GPR146, GPR55, TAS2R42, TAS2R16, NTSR1, GALR2, P2RY2, GPR101, ADORA2A, CRHR1, ADGRA3, DRD3, CNR2, ADGRF3, GPR4, GPR45, DRD1, PTGER1, MTNR1A, TAS2R19, GPR83, PTGER2, ADRA1A, GRM7, LPAR4, TAS2R13, GPR157, PTGDR, SMO, LPAR6, C5AR1, GRPR, LGR4, TAS2R30, MTNR1B, ADGRF5, ADGRD1, HTR2C, GPR119, GPR17, MC1R, MCHR1, GPR149, GPR3, DRD4, VIPR2, GPR35, TACR1, GPR65, ADGRG3, CCR5, ADORA1, OPRK1, P2RY11, TRHR, GPR150, TBXA2R, OPN3, CASR, GPR39, CXCR1, NTSR2, GPR18, GPR21, TAAR9, HCAR1, F2RL2, TAS2R20, NPY5R, GPRC5B, GPR19, GPR63, AVPR1B, CYSLTR2, TAS2R7, MRGPRF, S1PR5, GPR132, OXER1, DRD5, CHRM1, GPR135, ADGRF4, CCRL2, TAS2R9, TAS2R39, GPR37, GPR141, P2RY14, TAAR1, HTR1A, GALR1, LPAR3, NPY2R, GRM4, OPRM1, CCR10, GPR22, OPRD1, CHRM3, SSTR1, GPR87, ADRA2A, ACKR2, GPBAR1, FFAR3, GNRHR, TAAR6, ACKR3, TAS2R10, ADCYAP1R1, GPR52, GPR78, GPR143, FZD8, GPR160, FFAR1, LPAR2, GPR33, GPR161, AVPR2, GPR82, MLNR, HTR2B, GPR6, FZD7, GPR139, OPN4, GIPR, ACKR1, TAAR8, OXGR1, GRM3, CCKAR, GPR61, ADGRA2, TPRA1, S1PR3, CXCR2, TAS2R14, GPR27, SSTR3, P2RY1, GPR34, CHRM2, F2RL3, GHRHR, ADRA2B, MRGPRX2, AVPR1A, TAS2R45, TAS2R4, GPR179, MC3R, GPR20, HTR1B, HTR2A, GHSR, FZD6, NPFFR1, PTH1R, CCR1, FZD2, GPR151, HCAR3, GPR84, GPR12, RHO, ADRA1B, TAS2R8, GPR62, TAS2R60, PTGER3, GLP1R, PTGER4, FPR1, VIPR1, FZD4, TAAR5, GPRC6A, TAAR2, NPY4R, OPN1LW, ADRB3

Column: elife-74107-data3.xlsx-I-GqChimeras-UniProt; elife-74107-data1.xlsx-70commonGPCRs-UniProt
Genes (36): NPFFR1, AVPR2, GNRHR, MC4R, PTH1R, GIPR, HRH2, GHSR, TADA2A, FFAR2, CNR2, OPRD1, DRD5, HRH1, AGTR1, DRD2, OPRM1, ADRB1, CCKAR, ADRB2, DRD1, SSR2, LPAR1, FFAR4, OPRK1, GPR84, LPAR2, P2RY2, NPFFR2, TADA2B, CNR1, S1PR1, APLNR, EDNRA, MC3R, FFAR3

Column: elife-74107-data3.xlsx-Fig_1a-GtP
Genes (173): FZD7, MCHR2, P2RY13, CXCR5, GPR27, OXGR1, ADRB1, CXCR1, GPR39, GPR17, VIPR1, SSR1, NMBR, GIPR, CCR4, MC5R, NAT8, CRHR1, GRM4, CXCR3, VIPR2, CCR9, CCR6, OPN4, MC2R, GRM2, GPR68, S1PR1, CCKBR, OXER1, C5AR1, ADRB3, FZD6, NMUR2, OPRM1, CNR1, APLNR, OPN5, GPR75, FZD2, CRHR2, FPR1, GLP2R, GPR20, CCKAR, FFAR2, NPY1R, NPY5R, GLRA2, GPR55, LPAR1, LPAR4, OPRK1, FFAR3, GRPR, ADRB2, MRGPRX1, GALR1, GPR31, GPR22, TSHR, TACR1, FZD3, FZD1, OPRD1, GPR84, FZD10, NPSR1, S1PR4, P2RY1, GPR3, SSR3, LPAR6, GRM5, FZD4, GNRHR, GLP1R, QRFPR, BRS3, GPR78, CCR2, PTH1R, TADA2A, HCAR3, S1PR5, CCR1, RXFP1, CCR5, CCR10, GHRHR, S1PR3, NPFFR1, NPY4R, DRD3, FFAR4, GRM3, EDNRB, HRH4, GPR12, GPER1, GPR4, NPY2R, CASR, TAAR1, CXCR4, MRGPRX4, MC4R, GHSR, NPFFR2, GRM8, TACR2, CALCR, P2RY4, CXCR2, MC3R, HRH1, GRM1, TACR3, GPR18, CCR3, P2RY6, CXCR6, MAS1, GPR37, HRH2, NMUR1, LPAR5, PTAFR, MRGPRX3, CCR8, GPR6, DRD2, FFAR1, LPAR2, GRM7, S1PR2, AGTR1, RXFP2, GPR34, HCAR1, SMO, HRH3, AVPR2, GALR3, LPAR3, FPR3, FZD9, FPR2, DRD4, TFRC, SSR4, GRM6, SCTR, DRD5, HCAR2, TADA2B, GALR2, MCHR1, P2RY2, CCR7, DRD1, XCR1, HCRTR1, AGTR2, FSHR, EDNRA, NTSR2, P2RY14, GPR26, SSR2, MRGPRX2, CNR2, GPR33

Column: elife-74107.nxml--G_protein_protein
Caption: 2019 groups and annotated in the GtP database (Armstrong et al., 2020; Figure 1; **Table 1**)  G proteins tested by Bouvier et al. and Inoue et al.The two published datasets contain 11 common G proteins (Gs, Gi1, Gi2, Go, Gz, Gq, G11, G14, G15, G12, and G13), two Inoue et al. specific G proteins (Golf and Gi3) and two Bouvier specific isoforms (GoA and GoB) of the Go protein that spring from the same gene (GNAO1). Inoue et al. Gq chimera replacing the six C-terminal amino acids have identical sequences for Gi1-2, GoA-B, and Gq and G11. All analyses herein used the 11 common G proteins, a Go average of the GoA and GoB isoforms and left out Golf and Gi3 (not present in Bouvier et al.) while identical chimeras from Inoue et al. were used to represent the both members of the pairs Gi1-2, GoA-B, and Gq and G11, respectively. Abbreviations: wt: wildtype; RlucII: Renilla luciferase 2GNASGNALGNAI1GNAI2GNAI3GNAOGNAZGNAT1GNAT2GNAT3GNAQGNA11GNA14GNA15GNA12GNA13
Genes (12): GNAT3, GNAT1, GNAO1, GNA13, GNA14, GNAI2, GNA11, GNAL, GNAI3, GNAT2, GNA15, GNAZ

Column: elife-74107.nxml--Gene_name
Genes (16): GNAQ, GNA13, GNA11, GNA14, GNAI3, GNAT3, GNAZ, GNA12, GNAT1, GNAO1, GNAL, GNAT2, GNA15, GNAI1, GNAS, GNAI2

Column: elife-74107-data1.xlsx-Ligands-UniProt
Caption: windows which may explain their lower representation in the Bouvier dataset (tab ‘DataStats’ in **Source data 1**)  SD cut-off and pEC50 and Emax distributions.This spreadsheet contains a calculation of a standard deviation (SD) cut-off that gives the best agreement between G protein couplings from the Bouvier and Inoue groups. The cut-off, 1.4 represent the number of standard deviations of a G protein coupling average (at least from triplicates) from the basal signal of the given receptor. The spreadsheet also contains a DataStats tab detailing the distribution of raw and normalized pEC50 and Emax values
Genes (113): OPRD1, GNRHR, CCKAR, CCR5, FFAR3, VIPR1, TADA2B, DRD1, CNR1, NPFFR2, PRLHR, APLNR, ADRB2, GALR2, EDNRB, SSR2, GLP2R, GHSR, CXCR2, PTAFR, GLRA2, MRGPRX1, TACR3, P2RY6, GRM5, NMUR2, P2RY14, GPR55, HRH4, HRH2, LPAR1, AVPR2, PTH1R, GPR39, S1PR3, MCHR1, S1PR5, SSR3, LPAR5, DRD3, GIPR, P2RY4, OPRM1, LPAR6, FPR1, GRM4, LPAR3, P2RY13, CCKBR, DRD5, MC5R, HRH1, GRM8, SSR4, NPY1R, P2RY2, HRH3, HCAR3, DRD2, NMUR1, SSR1, FPR2, MC3R, MRGPRX2, LPAR4, AGTR1, HCRTR1, CCR6, GPR34, CALCR, GPR4, LPAR2, GPR84, DRD4, GPR17, NPY5R, P2RY1, CXCR4, MC4R, GALR1, GPR35, MCHR2, TACR1, FFAR4, ADRB1, TADA2A, CRHR1, P2RY10, GRM2, P2RY12, GPR68, FFAR1, OPRK1, ADRB3, CRHR2, S1PR1, GRPR, OXGR1, CXCR5, GLP1R, NPFFR1, C5AR1, NMBR, GRM6, EDNRA, FFAR2, PTH2R, TACR2, TFRC, HCAR2, CNR2, S1PR2, GALR3

Column: elife-74107-data1.xlsx-B-UnconvergedDRC-UniProt
Genes (6): CXCR5, GPR4, GPR84, OPRK1, FFAR3, CCR5

Column: elife-74107-data1.xlsx-B-UnconvergedDRC-IUPHAR
Genes (6): GPR183, CXCR5, CCR5, GPR4, GPR84, LTB4R

Column: elife-74107-data1.xlsx-B-_2SD-UniProt
Genes (14): DRD5, CRHR2, GRM5, CNR1, AVPR2, MC4R, GIPR, OPRD1, GLP1R, CNR2, OPRK1, NPY5R, CRHR1, DRD2

Column: elife-74107-data1.xlsx-I-_2SDs-UniProt; elife-74107-data1.xlsx-I-all_SDs-UniProt
Genes (44): SSR2, HRH1, S1PR2, CNR2, GALR3, MRGPRX1, FPR2, DRD5, ADRB2, LPAR2, PTAFR, P2RY10, MC5R, MC3R, PTH1R, HRH4, FFAR2, FPR1, OPRD1, FFAR3, LPAR4, P2RY4, P2RY14, PTH2R, OPRM1, OPRK1, HRH2, MCHR1, NMUR1, GPR35, P2RY13, FFAR4, ADRB1, P2RY6, FFAR1, SSR3, CNR1, APLNR, S1PR5, P2RY12, OXGR1, GALR2, P2RY2, P2RY1

Column: elife-74107-data1.xlsx-tmp-B-EC50-UniProt_1
Genes (20): CCR6, GPR68, CXCR2, MC4R, GPR39, GPR4, CRHR1, MC3R, GNRHR, GPR84, APLNR, CRHR2, CXCR5, CNR1, GHSR, SSR2, CNR2, CCR5, CXCR4, GLRA2

Column: elife-74107-data1.xlsx-tmp-B-EC50-Again
Genes (38): GPR68, HRH1, AVPR2, NPY1R, CXCR4, DRD5, HRH2, GIPR, LPAR2, NPFFR1, VIPR1, DRD2, GPR39, GLP1R, CXCR5, EDNRA, FFAR2, GLP2R, FFAR4, GPR4, CNR2, HCAR3, CCR6, PTH1R, HCAR2, DRD1, CNR1, NPY5R, LPAR1, NPFFR2, P2RY2, S1PR1, CCKAR, GPR84, CXCR2, C5AR1, CCR5, FFAR3

Column: elife-74107-data5.xlsx-GtP-IUPHAR_Name
Caption: cells (white) indicate no coupling. All source values are available in tab ‘Fig_4’ in **Source data 5**  Unified coupling map.This spreadsheet contains a unification of G protein couplings from the Bouvier and Inoue groups, and from the Guide to Pharmacology database into a common coupling map
Genes (271): GPR39, ADGRB2, PTH2, GPR33, GPR37, ADGRF4, CCR10, OPN3, GPR19, GPR18, NTS, MAS1L, TAS2R1, GPR162, OPN4, GPR75, GPR37L1, TAAR9, CCR2, ADGRA3, AMY2B, FZD8, DIO2, TPRA1, GPR45, EDNRB, PTGER3, ACKR5, TAS2R30, GPR35, CCL28, GRM3, EDNRA, TAS2R45, TAS2R40, GPR152, MAS1, XCR1, LPAR1, TAS2R16, GPR68, PLEKHM1, GPR160, MC3R, CNR1, GPR171, PTGER4, GPR151, CCR6, GRM5, ACKR2, GPR132, CELSR1, CNR2, OPN1LW, GIP, GPR26, LTB4R2, GPR27, S1PR5, ADGRG3, ADGRG5, CCR7, TAS2R31, C3, MRGPRF, CMKLR2, GPR146, FZD10, GPRC5A, FZD2, GPR22, OPN1MW, MRGPRX1, TAS2R50, GPR142, GPR88, RLN2, LTB4R, TAS1R3, GPR174, LGR5, TAS2R3, RXFP3, FPR1, FZD6, GPRC5C, P2RY13, MC5R, MAB21L3, ADGRG6, GPR101, ADGRL3, GPR83, TAS2R10, GPR25, CXCR4, TAS2R60, VIPR2, RXFP1, GPR34, TAS2R5, GPR12, CXCR6, CCR1, VIPR1, LPAR3, MRGPRX4, PCLAF, CCR9, BRS3, ADGRG2, ACKR4, GRM4, TAS2R8, GPR31, CRHR1, TAAR2, BRD2, GRM6, ADGRV1, CCR8, ADGRD2, GPR63, GPR32, GPR137, TAS2R9, QRFP, FZD4, FZD5, GPR50, ADGRG1, P2RY4, ADGRD1, TAS2R42, TAS2R7, GPR42, GPR15, CXCR5, ACKR1, GHRH, CXCR2, FZD9, GPR153, GPR183, GPR55, GPR150, P2RY8, NPY4R, S1PR3, GPR149, GPR61, FZD1, MRGPRX3, GPR17, TAS2R14, LPAR2, AGTR2, TAC1, GPR119, ADGRA2, MRGPRD, LGR4, ADGRF1, GPR87, TAAR8, GPR139, GPRC5D, P2RY6, GPR3, CXCR1, GPR52, CELSR2, APLNR, GPR157, TAS2R4, GPR176, GPR135, GPRC5B, GRM8, LGALS3, P2RY12, TAS2R43, MRGPRE, P2RY1, SSTR5, GPR141, S1PR2, OPN5, CXCR3, RXFP2, TAS2R13, MRGPRX2, SSTR4, ADGRB3, GPR20, ADGRE1, ADGRF3, ADGRF5, CCR3, GPER1, TAAR5, GPR62, NPFFR2, CCRL2, GPR82, P2RY14, LGALS1, FZD7, GPR6, ADGRG4, P2RY2, P2RY10, NPS, ADGRL2, GPR148, ADGRL1, GRM2, OXT, FPR3, PTGER1, TAS2R20, TAS2R41, RXFP4, OPN1SW, LPAR5, CELSR3, ADGRA1, CRHR2, GPR78, GPR161, TAS2R46, TAS2R39, TAS1R1, ADGRE2, LPAR4, GPR107, LGR6, GPR179, CALCR, ADGRB1, ADGRE5, GPR143, TAAR6, CCR4, DIO3, FZD3, PLOD1, CCR5, GPR65, CX3CR1, GPR158, TAAR1, TAS2R38, GPR156, GPR21, S1PR1, SMO, MRGPRG, TAS2R19, GPR85, GPR84, S1PR4, ADGRL4, ADGRG7, ADGRE3, TAS1R2, GPR4, GPR173, ACKR3, NPFFR1

Column: elife-74107-data5.xlsx-Bouvier-UniProt; elife-74107-data5.xlsx-Inoue-UniProt; elife-74107-data5.xlsx-Jaccard-UniProt
Genes (92): NPY1R, TFRC, FPR2, AGTR1, FFAR1, LPAR4, AVPR2, P2RY13, S1PR5, TACR1, CCKBR, MRGPRX1, TACR2, FFAR4, EDNRA, P2RY2, CCR5, CCR6, DRD2, HCRTR1, CXCR4, LPAR1, TADA2B, S1PR2, GPR4, S1PR1, DRD3, HCAR3, ADRB3, MC5R, GALR3, CNR1, FPR1, HRH4, OPRK1, GHSR, SSR4, HRH2, CCKAR, FFAR2, CNR2, ADRB2, S1PR3, NMBR, LPAR2, SSR3, OPRM1, MC4R, LPAR3, NPY5R, MC3R, PTAFR, NPFFR2, HCAR2, GPR39, GPR55, MCHR2, HRH1, TACR3, MRGPRX2, CXCR2, OPRD1, NMUR2, FFAR3, HRH3, CXCR5, GALR2, GPR17, GPR68, GALR1, OXGR1, NMUR1, MCHR1, GPR34, GNRHR, GPR84, P2RY14, P2RY1, C5AR1, SSR1, DRD1, P2RY4, SSR2, DRD5, TADA2A, NPFFR1, LPAR6, DRD4, EDNRB, GRPR, ADRB1, APLNR

Column: elife-74107-data5.xlsx-Fig_Determinants-B_I_-Gs
Genes (25): ADRB1, TADA2B, CCKAR, HRH2, MCHR1, DRD1, TADA2A, EDNRB, MC5R, EDNRA, FFAR1, S1PR2, LPAR4, LPAR6, HRH1, GPR4, TACR2, ADRB3, HCRTR1, ADRB2, MC4R, TACR1, AVPR2, MC3R, DRD5

Column: elife-74107-data5.xlsx-Fig_Determinants-non-_coupling
Genes (67): SSR1, HCAR2, NPY1R, P2RY14, C5AR1, CCKBR, P2RY13, MRGPRX1, SSR4, HCAR3, HRH4, NMBR, P2RY2, NPFFR1, MRGPRX2, OPRM1, DRD3, S1PR3, P2RY4, GPR39, NMUR1, LPAR3, GPR55, LPAR2, GRPR, FFAR2, GALR2, TACR3, S1PR5, LPAR1, OPRK1, TFRC, SSR3, CXCR5, FPR1, NMUR2, DRD4, GALR3, NPFFR2, GPR17, FFAR4, DRD2, SSR2, MCHR2, APLNR, FPR2, OXGR1, NPY5R, GPR84, GALR1, CCR5, GPR68, GNRHR, CNR1, PTAFR, AGTR1, S1PR1, CNR2, FFAR3, OPRD1, GPR34, P2RY1, CCR6, CXCR2, CXCR4, HRH3, GHSR

Column: elife-74107-data5.xlsx-Fig_Determinants-B_I-_Gi_o
Genes (71): S1PR3, NPY5R, LPAR1, GHSR, OPRM1, NPFFR1, FFAR1, DRD2, FFAR4, MCHR1, DRD5, P2RY14, EDNRB, GPR17, GPR4, MRGPRX2, LPAR4, CCR6, TADA2A, P2RY2, GPR34, LPAR3, GALR2, FPR2, CXCR2, HRH4, EDNRA, CXCR4, DRD4, C5AR1, SSR2, SSR4, GPR84, HRH2, GALR1, SSR3, NPY1R, GPR68, LPAR2, NPFFR2, PTAFR, TADA2B, CCKAR, S1PR1, CXCR5, HCAR2, MC4R, HRH1, FFAR2, LPAR6, AGTR1, FFAR3, HCAR3, APLNR, FPR1, CCR5, ADRB1, S1PR5, DRD1, OPRD1, HCRTR1, CNR1, GNRHR, HRH3, MC3R, DRD3, P2RY13, GALR3, CNR2, OPRK1, SSR1

Column: elife-74107-data5.xlsx-Fig_Determinants-non-_coupling_1
Genes (21): NMUR2, MCHR2, CCKBR, TFRC, TACR1, GPR55, GRPR, ADRB2, TACR2, OXGR1, MRGPRX1, S1PR2, P2RY1, MC5R, TACR3, ADRB3, AVPR2, P2RY4, GPR39, NMUR1, NMBR

Column: elife-74107-data5.xlsx-Fig_Determinants-B_I_-Gq_11
Genes (51): TACR1, CCKAR, S1PR2, TACR3, P2RY4, NMUR2, LPAR2, CCKBR, S1PR3, GPR4, SSR2, EDNRA, NMBR, HRH2, LPAR4, MRGPRX1, PTAFR, MCHR2, AVPR2, TADA2B, GALR2, OXGR1, LPAR3, TADA2A, AGTR1, GPR68, GNRHR, OPRD1, LPAR1, TACR2, CNR1, MRGPRX2, FFAR4, NMUR1, FFAR2, C5AR1, FPR2, GHSR, P2RY2, P2RY1, FFAR1, OPRM1, HRH1, MCHR1, ADRB1, GRPR, TFRC, GPR39, EDNRB, GPR17, HCRTR1

Column: elife-74107-data5.xlsx-Fig_Determinants-non-_coupling_2
Genes (41): GPR55, GALR1, SSR4, SSR3, APLNR, SSR1, GPR84, CXCR4, HRH3, DRD3, CCR6, NPY5R, FFAR3, CXCR5, P2RY14, DRD4, NPFFR2, DRD1, OPRK1, DRD2, S1PR5, HCAR3, CNR2, HCAR2, GPR34, DRD5, HRH4, MC5R, MC4R, NPFFR1, NPY1R, MC3R, ADRB2, CCR5, ADRB3, S1PR1, LPAR6, CXCR2, FPR1, P2RY13, GALR3

Column: elife-74107-data5.xlsx-Fig_Determinants-B_I-_G12_13
Genes (23): HRH1, APLNR, FFAR4, CCKAR, S1PR2, FFAR3, LPAR2, LPAR6, LPAR1, GHSR, OPRK1, LPAR4, AGTR1, GALR2, TADA2A, EDNRA, S1PR1, GPR39, S1PR5, GPR55, ADRB1, CNR1, S1PR3

Column: elife-74107-data5.xlsx-Fig_Determinants-non-_coupling_3
Genes (69): SSR4, GALR1, PTAFR, HRH4, NPY1R, OXGR1, SSR2, DRD3, MRGPRX1, HCRTR1, CCKBR, TACR2, SSR1, MCHR2, NPFFR1, GRPR, P2RY14, AVPR2, FFAR2, MRGPRX2, OPRD1, GPR84, CNR2, MC5R, ADRB2, HCAR2, GPR4, MC4R, TFRC, FPR2, MCHR1, TADA2B, C5AR1, CXCR4, CXCR2, DRD1, MC3R, NMUR2, OPRM1, DRD5, HCAR3, P2RY1, GPR34, HRH2, TACR3, NMBR, FPR1, NMUR1, NPY5R, SSR3, GPR68, DRD4, FFAR1, GPR17, LPAR3, P2RY2, P2RY13, HRH3, CXCR5, GNRHR, GALR3, DRD2, P2RY4, NPFFR2, EDNRB, TACR1, CCR6, CCR5, ADRB3
